Paper: PMC3382587
Gene lists read by software from the paper's tables and supplementary files (Rummagene). Names were converted to human gene symbols, whatever the organism studied; row order is not kept.

Column: pone.0039649.s007.xlsx-Sheet1-Unnamed_3
Caption: hybridization between the miRNAs and their target genes ranging from −34.5 to −19.8 Kcal/mol (**Table S6**)  Selected target genes, minimum free energy, and primers used for real time PCR. (XLSX)  Click here for additional data file
Genes (7): AGTR1 ANP32B GGH GNE NOX1 PDXP PPP4C
